Paper: PMC7580001 (part 6 of 9)
Gene lists read by software from the paper's tables and supplementary files (Rummagene). Names were converted to human gene symbols, whatever the organism studied; row order is not kept.

Column: 12920_2020_777_MOESM8_ESM.xlsx-IDC_HotNet2_SNV_input-Unnamed_82
Genes (82): KRTAP4-8 APH1B GRIA3 EEF2 AARS1 RIC1 DYNC2H1 TGFBRAP1 KRTAP15-1 ATP7A ADAM2 CR1 DICER1 NRIP1 SPART PUDP PRPF8 LYST GOLGA5 ZFHX3 LGR5 UMODL1 TTN RBM14 TIMM44 TIFA NFKB2 DNAJC15 AHCTF1 GOLGA8G SLFN11 CIBAR2 PUM2 NOTCH1 ZNF541 BRSK2 SYN3 TNXB AGFG2 ADGRE1 PAGE1 CNTNAP1 EFNB2 TRMT10C FAT3 CSRNP3 AFF2 PNLIPRP3 KATNAL1 MEIS2 MYH13 CLMN NT5DC3 HIVEP1 STAT5B NELL1 PGRMC1 TET1 CHD6 WIZ TG SLC12A7 SDK2 BAZ2A PLA2G15 CYSLTR1 PRRT2 SLAMF6 SLC7A6OS OCRL MAGEE1 RNASE3 RELN ABTB2 AFDN SMG8 MYH8 ATP8B2 NHS ZSCAN10 LGI4 NELFE

Column: 12920_2020_777_MOESM8_ESM.xlsx-IDC_HotNet2_SNV_input-Unnamed_83
Genes (81): LPGAT1 VAPA TEP1 TCP11L2 ARMC1 MED12 LY6K ACE CFAP263 CAPN3 VPS52 GREB1L KCNJ15 TGM7 CLDN10 KRTAP16-1 MRM3 KRTAP4-5 TFPI SHROOM2 NFKB2 DUS3L COL6A6 ABCC4 TRHDE SATL1 MGA TAF7L FABP2 TLR7 PPM1E SPATA31G1 ITLN2 ALK EWSR1 TGFB1 DGCR2 MBTPS1 RFFL SULT2A1 UBE2Q1 KCND2 HSP90AB1 SNX29 CHST1 AKAP6 FANCA RNF214 SPTBN2 KHNYN DNAH11 TAF1C BUB1 CTNND2 ARHGAP9 INSYN2A IGSF1 ZNF711 PNLIPRP3 WDR62 ATG4D FAT3 NOL12 ARHGAP28 XIRP2 TKFC ASPA RTL5 RNF182 HERC1 OR2W3 RINT1 HEATR1 ZPBP2 ENTPD2 MAGEC3 RAB39B CLPX NCAN TP53 ALG9

Column: 12920_2020_777_MOESM8_ESM.xlsx-IDC_HotNet2_SNV_input-Unnamed_84
Genes (74): KMT2A MAP3K20 DCHS2 NEO1 WDR11 KRT20 ADGRG4 TKFC NDUFS2 CXorf66 OR7A10 RPS6KL1 RAI1 ASF1B ACSF3 SYT3 TTLL13 WAS SUGCT R3HCC1L WDR7 UVRAG TPO JHY COG4 GALR2 DNAH10 CEP170B IMPA2 NBEA LONP2 CAVIN2 SPACA1 MYO5C NLGN4X SPOP MEI1 GPLD1 SLC2A4 KMT2C DOC2A ARMC12 FAT3 CENPF SERPINF1 AMOTL2 PBXIP1 FRMD6 MAP3K2 ZFHX4 CHST9 PCDH19 EXOSC5 GPT SMC1B ZPBP2 IARS1 OTOGL OR5I1 CENPI RYR2 QRICH2 DROSHA PHRF1 IGFL2 NCOR1 SMAD2 KLHDC1 SH2D7 STYX KIAA1549 CACNA2D4 CEACAM21 VIT

Column: 12920_2020_777_MOESM8_ESM.xlsx-IDC_HotNet2_SNV_input-Unnamed_85
Genes (73): ZC3H12C AK9 ALAS2 IFNA17 TANK SPAG9 FGD2 ACTR3B RRBP1 LONP2 POM121 PDP1 CFAP74 MYO7B TPP2 OR10G4 BNC1 FBXW2 TOMM40L PABPC4 CAVIN2 TP53 ZNF66 CDHR5 PNMA8A DCST2 PLA2G3 DCHS2 GPATCH2 PPM1D PGLS MLLT1 TAS2R40 BBS10 XRN1 EIPR1 PKDREJ PRKD3 NUDT14 LZTS2 NUP98 BEND2 MAGEL2 TICAM1 KMT2A DISP2 HOXD3 STARD3 NPLOC4 DCC EML5 SMTNL1 OTOGL KIF26B POU2F2 SYMPK POLR2A SLC6A4 SYNE2 SCAND3 CBFA2T3 THRSP PDZD2 MCTP2 PPP4R3A UNC13C ZBTB3 ZNF91 MORF4L1 CDH7 PSG11 ARL17B ZMYM3

Column: 12920_2020_777_MOESM8_ESM.xlsx-IDC_HotNet2_SNV_input-Unnamed_86
Genes (73): HAUS5 CNST COL5A3 DEGS1 CHTF18 SMARCA4 ARHGAP35 WRAP53 CNGA4 C5 ZNF701 RELN STARD9 CDKN2AIP CD33 PDP1 BTBD7 FZD7 MYO5C ASXL3 ADAM15 SUN2 HSPA6 EXTL3 NCAM1 KIRREL3 SYNC TP53 FNDC8 MBD3L1 KLK8 KIF26A SUZ12 MROH8 TLE3 OR10Q1 VAMP2 TTN ITGB1BP1 PSME4 ITGB1BP2 MEIS2 LOXL3 SH3GL3 SS18 KCNH6 STARD3 GRIN2A ITPR3 PACS1 WASHC4 NPAT PGM5 CDHR5 OR56A4 GUCY2F PWP2 HS6ST1 KSR2 ZNF607 EI24 CPLANE1 NF1 BICRAL SERPINA10 FDFT1 DMD DUOX2 CEP85L ZCCHC18 SCML2 PLCH1 ZNF543

Column: 12920_2020_777_MOESM8_ESM.xlsx-IDC_HotNet2_SNV_input-Unnamed_87
Genes (73): SLC6A14 TSPAN18 ZNF613 FTSJ3 RIN1 PNPT1 PNPO OIP5 FOXRED1 HNF1A AHCTF1 ADAMTS7 POU2F3 PIK3CA SLC5A11 NPAT CASC3 GLMP ZNF665 CDHR5 DENND1A MXRA5 SERPINB13 CFAP157 CSPP1 NOTCH2 EPOR PHKA2 SYCP2 SPATA31D1 PYCR2 NOD1 CPAMD8 SETD3 GRIN2A PHYHIP BMPR2 TEX15 NWD1 ENPP4 PCLO CDKN2AIP TTC23 NBEA HDHD2 RAD54B FAM171B LARP6 DDX24 PRDM10 MRPL2 RBM11 GPATCH8 PDIA6 NCKAP5 CCDC144A SRRM5 OTOP2 PLCB1 OLFML2B ZNF682 DBP ACTMAP DPP3 CFP ARVCF MAP2K4 IL4R IL13RA2 KCNA4 CHD3 LIFR STARD9

Column: 12920_2020_777_MOESM8_ESM.xlsx-IDC_HotNet2_SNV_input-Unnamed_88
Genes (73): NCAPD3 CACNA1F ICE1 CARD8 IL10RB YBX3 CFAP157 COG1 RPS6KB2 MCM7 PEAK1 TADA1 TLN2 XPO1 BPNT2 BICRA EGR3 SRP68 RASGRF1 SIPA1L3 SRRT GTF3C3 DAB2 CCR7 MUC16 MYH1 SLC28A3 PRSS38 GREB1 PIK3CA SCG5 NAALAD2 MAST1 VSX1 WNT8B TCIRG1 PREX2 HSPH1 IFNG ZNF692 ZNF615 FSCN2 MORF4L1 GNL3L WDR44 OR10K2 MEIOC SCAF1 CHKB BCL2L2 SLC46A1 CFAP53 PSKH1 RNF213 ZRANB3 MYT1 GRIN1 CDHR5 ABCC10 PPP2R5B KIR2DL3 CTPS2 SLC5A11 DOP1B AFF2 ULK3 MYC ACADVL ZNF646 MDH1B DST CENATAC CYP24A1

Column: 12920_2020_777_MOESM8_ESM.xlsx-IDC_HotNet2_SNV_input-Unnamed_89
Genes (68): PXDN OBSCN KHK HS3ST4 HOMER1 KCNK9 SLCO1B3 DMD DCAF6 LRP1B ENO3 MUC12 TELO2 DPY19L4 SPOP RAD51AP1 SLC15A5 IGSF9 ZIM3 RAD51D RIPOR3 ZNF169 CARNS1 DNPEP RWDD2A ZKSCAN2 ZNF440 POLA1 SLC35F4 OR4K15 PCNT NPAT SETX EPB41L1 RBM11 YEATS2 CTAGE1 CTNND2 NOP58 PKHD1L1 RAD51C PIWIL2 TP53 CDHR5 CLIC5 PAK5 ESF1 LAMA3 DUOXA2 ZWILCH USP26 AP5B1 DDX49 PREP CSNK1E EHBP1 AKAP13 SETBP1 COG4 PHF8 ELL3 HOMER2 AWAT1 SIDT2 ZDHHC17 FBL ZNF544 VPS13B

Column: 12920_2020_777_MOESM8_ESM.xlsx-IDC_HotNet2_SNV_input-Unnamed_90
Genes (69): ZNF462 DSCAML1 TMEM120B TP53 SMG1 COL22A1 SYBU LLGL2 TNRC6B SCN8A NPC1 LTBP4 EPHB3 HYDIN IDH3B PHLPP1 VPS33B IL13RA2 ZDBF2 ACVR1B CHPF EPPK1 KCNJ4 RRM1 ZNF418 AMDHD1 ALPK2 MESD SYNCRIP CLIC5 GPR161 MRC2 TRIM56 TJP3 ZNF217 ACVR2A KLRC1 RBKS DLX3 RAPGEF6 SLC7A3 PPP5C CRNKL1 APOBR ARR3 ZNF556 SLTM SETX PCNX2 GPA33 PPP1R13B CNKSR2 MYO7A OR10H3 PEDS1 PIANP CTNND2 ADCY9 COL4A6 PIWIL2 CLN3 TAF1B KDM4C ITGB2 AKAP13 PCNX1 HTATSF1 TAAR5 MYH13

Column: 12920_2020_777_MOESM8_ESM.xlsx-IDC_HotNet2_SNV_input-Unnamed_91
Genes (69): ALMS1 CHD4 MYO9A CDH20 PSMA1 ZDBF2 FCSK GSE1 TNC AGTPBP1 DNAH2 COL18A1 CREB3L3 MPV17L ZNF217 FAM47B TBC1D10B LTBP1 APOB IKBIP SUPT6H ACVR1B TAS2R9 CETN2 CD2AP RTEL1 SLCO1C1 CUL3 ABCA8 SLC23A1 ANKDD1A SVEP1 KRT3 MTBP ADCY7 TBX2 GCNA ZNF536 TP53 LRG1 ATRN FCGBP ADM5 ZHX3 ATF4 RFX6 MUC4 FMN1 GRIA3 NKRF GALNT13 RANBP6 PARP10 PCF11 CPED1 XCL1 SLC45A2 CNKSR2 PDILT FLI1 ADGB ZP4 SALL1 ARL13A ZNF274 GABRG3 SIGLEC1 SETBP1 C16orf89

Column: 12920_2020_777_MOESM8_ESM.xlsx-IDC_HotNet2_SNV_input-Unnamed_92
Genes (66): DAW1 KMT2A LSR PRR5L BARX2 ZNF544 CEACAM16 BAZ1B ZNF480 MAPKBP1 HS6ST2 TNRC6B CNTN1 ZNF41 JAK2 BDH1 SCYL3 GALR2 FH RBBP6 CXCR3 COX7A2L TAS2R3 PALB2 CPS1 FAM169A ADGRE3 MAP1A CHD6 EYS PRPF6 USP20 OS9 CKAP4 DOCK11 CFAP119 LRP1 ARK2N DCTN1 SPDYE4 IFNA1 SLFN14 PRB4 TMLHE ARHGEF6 TP53 SETD1A GALNT5 MED23 PCDH19 EPB41L4B DYRK1A CD300LF PCDHGB1 DPPA3 ZNF266 UPB1 EXOSC4 MTCL2 SMARCA4 RUNX1 ITSN2 NOX5 KCTD19 PMFBP1 TSHZ1

Column: 12920_2020_777_MOESM8_ESM.xlsx-IDC_HotNet2_SNV_input-Unnamed_93
Genes (67): WFDC3 PCDHGB6 TMEM129 DPT KIFAP3 LZTR1 MAGEB4 FH ETV6 TMEM139 ISL2 GAK ACLY CIC DYRK1A TSPAN31 RYR1 ALOXE3 CCL21 SEMA4F ZNF618 TLN1 PRMT7 XKR7 FNBP4 PACSIN2 CLEC9A TAF1L RIMS1 GCDH ANKRD13B HDIP1 LRP1 ADAMTSL3 SRCAP KLHL30 PCDH19 LMAN1 ZNF816 STKLD1 ANGPTL6 SHD GCNT4 SLC38A1 LRRC36 HIVEP2 GRIPAP1 RBMX MYADML2 PLEKHH2 DSCAM SLC11A2 NCOA1 ARPC2 ZNF469 MYH4 NLRP2 CAMTA2 PIAS2 STX4 AFG2B CCDC148 MLXIP TRAFD1 CTNS MYT1 PCLO

Column: 12920_2020_777_MOESM8_ESM.xlsx-IDC_HotNet2_SNV_input-Unnamed_94
Genes (67): KRT79 SPINDOC COL12A1 CYB5D2 ZCCHC8 ABCB6 DRC1 ZSCAN5A FBN1 LTV1 STRAP AKAP13 ARVCF ZNF519 ZBTB18 TRABD2A ASB9 TBR1 LHCGR MROH9 TNC DIP2B APBA1 GRM3 SIGLEC11 HDLBP AUH SAMTOR WDR83 ADORA2A CACNA1F USO1 TP53 SLC9A8 SLC36A2 DNAH9 CEP290 ATP6V0A1 ZNF443 B4GALNT2 PRMT7 HDAC5 TRIM72 RNF6 STX4 HIF3A LETM1 ARHGEF5 ACLY CIC TNN ZNF525 HAL SHC2 FBXW10B CTNS HUWE1 FGF13 KRT85 TXNL1 SLC25A18 MYO18B MAGEA3 PCSK5 UNC45A HORMAD2 THBS4

Column: 12920_2020_777_MOESM8_ESM.xlsx-IDC_HotNet2_SNV_input-Unnamed_95
Genes (65): MAGEC3 ACSL3 UFL1 EXOC7 IYD NUTM2G UBLCP1 RB1 PHLDA1 KRT73 OTOF TP53 PHEX HCN4 KREMEN1 CC2D1A FLYWCH1 SMC5 INTS6 RGS16 CCDC42 BRCA1 SPINT3 FMO4 ZNF43 NR1H4 PRSS58 CA11 ATP8B3 MYH9 RNF20 PRRC2B GPT2 SPATS1 ITIH6 TRIM35 ZBED4 PLEKHA5 DRICH1 OR6F1 U2AF2 MXD4 CLPP ARL1 SYT12 CAPG SLFN5 PEG3 EML6 HOXB2 ACSS3 FMNL1 TBR1 LPCAT2 KLK3 CDK14 FLII GPRASP1 VCAN THAP4 RAPGEF2 MYH7B TANGO6 RBBP7 TSHZ1

Column: 12920_2020_777_MOESM8_ESM.xlsx-IDC_HotNet2_SNV_input-Unnamed_96
Genes (64): MEX3C KIF21B CDH16 PTGDS STX8 LZTS3 PPP2CB RNF128 PIGA NCAPH2 CEACAM18 CEP126 MSI2 SCN3A SLC4A1AP FSTL4 PEDS1 HCFC1 PDE3A UBALD2 RTL10 FAM47A IL1RAPL1 RORB MTIF2 KIAA1549L STARD8 TEX11 CARS2 SHD PLEKHG4B CNGA1 FABP1 TNFSF4 ASIC3 ILF3 CREBBP ACSS3 DOCK10 ZCCHC8 CARMIL1 PKD1L2 ZNF286A TTLL3 ZNF28 AJUBA DUS3L ZNF99 OR14C36 FCGBP WFDC6 TAT RALGDS NPEPPS PHF20 RB1 SPATA32 DNAJB7 PLBD2 IQSEC2 KLF6 CCER1 CPSF4 KLHL7

Column: 12920_2020_777_MOESM8_ESM.xlsx-IDC_HotNet2_SNV_input-Unnamed_97
Genes (62): HS3ST6 AKAP6 CORO6 RECQL ZNF546 ECHDC3 H3C2 NALCN ZNF512B VTN INTS10 RFWD3 TRPC5 CAMKK1 XDH P2RX5 MCAT ELF3 CFAP210 AKAP4 DNAH10 NXF1 BICD2 MARK2 KDM4B RAI2 JADE2 TOP1 CYSLTR1 PXDN CEP76 ZNF616 GPR139 SLAIN2 WDR74 ALDH3B2 AGAP1 SDK2 HEATR5A DCUN1D5 WRN USP51 ZBTB46 LILRA1 ZNF534 ACTR6 USP34 FAM171A1 DNM2 MUC12 ACTR1B WSCD2 CREB3L3 TEX13A TBC1D8B EFCAB3 CRELD1 OPN1LW TNRC6C DMD BRINP2 CNTNAP4

Column: 12920_2020_777_MOESM8_ESM.xlsx-IDC_HotNet2_SNV_input-Unnamed_98
Genes (60): CDCA2 ADGRE3 HSPA14 SLC37A4 LRFN5 TP53 RASAL2 ANKRD30B IRS4 ANKRD12 ETNK1 TTC3 MED12 H2AC4 SNX6 PXMP4 PLA2G6 JADE2 CUX2 MAP3K8 EIF5B NCOA3 SLC38A5 PDE2A FTSJ3 KLK11 SRRM2 TPTE2 ZNF549 ANKRD28 MBTPS1 CHD7 ATP6V1B1 LRCH2 SDR42E1 CFAP210 NDC80 OR1A2 CEP135 BRCA2 PARPBP TSLIG3A FBP1 SMC1B AP2B1 DUXA NF1 GRIA3 PXDN MUC16 RPS6KA4 MUC17 UPF3B NFKBIA MSH5 LGR6 CNTN5 HDLBP DMD PALM3

Column: 12920_2020_777_MOESM8_ESM.xlsx-IDC_HotNet2_SNV_input-Unnamed_99
Genes (58): CCDC60 IVD CSE1L CRTC1 TSC22D1 NDUFAF5 SLITRK6 SLC18A3 MC2R DOCK11 CSPP1 PALM2AKAP2 HLA-DMB ARHGAP20 CAVIN1 SAGE1 PCNT REV1 TXNDC2 NEBL FAM222B FARP2 QSOX1 RBBP8 FANCA HEATR5B KRTAP4-12 BCORL1 CDC42EP2 FAM47A HOOK3 ALMS1 CPSF3 CHRNA1 RAI1 SLC15A5 MUC16 CSRNP2 ZNF534 FRAS1 ATP13A1 EMSY NINL NEXMIF FERMT1 TBX22 PLXNA4 TMEM63C SATB1 ZNF674 LGR6 ZBTB4 GTF3C1 HDGFL2 PCDHGA11 CFAP251 DNAH2 PAK3

Column: 12920_2020_777_MOESM8_ESM.xlsx-IDC_HotNet2_SNV_input-Unnamed_100
Genes (59): KMT2B TSLIG2 DYNC1H1 CACNA1G TTN G6PC1 ARHGEF37 ZNF519 CHI3L1 SACK1A ATP7A LCA5L POLE RRM2 TRMT10A CNTN1 LOXHD1 MTMR3 C2orf78 DDIAS REC8 HSD11B2 PTPRQ RPGR MTPAP OR4M1 AXL BPIFB4 FMC1-LUC7L2 KNTC1 MYO1A C2CD3 MAP2K3 CNTN6 RBMX SRPRA TGM5 MACROD2 CRB3 THADA USP6 ABCA9 MCU FBXW10 ZNF814 MAGEA1 RAD21 ADGRB3 ARHGAP11A MR1 MORC2 WDR83OS TASOR2 GRAP2 MAP2K4 NEK10 SLC39A6 ZNF674 POF1B

Column: 12920_2020_777_MOESM8_ESM.xlsx-IDC_HotNet2_SNV_input-Unnamed_101
Genes (57): LRIT1 ZNF774 ZNF862 ACAA2 TP53 PNCK ZNF407 IBTK SRPRA INTS2 UTP20 ZNF829 SIDT2 SLC12A1 A4GALT CACNA1E TBC1D31 FGD5 HMGN5 ZNF875 OPTC SHROOM2 EDAR USP9X SLFN14 ATP12A ANKRD29 BMP2 DOCK2 BPIFB4 DCTN1 ANK2 FBXO11 FHOD3 SOS2 CACNA1A TMC8 IGDCC3 SGSM3 CLNS1A RAD51AP2 AKAP6 ADAMTS20 SPINT3 STAG2 TSNAXIP1 SFTPD PARP4 WASHC2C ERICH4 KRTAP1-5 NALCN TTN SCN5A FMR1 KRTAP2-2 EIF4ENIF1

Column: 12920_2020_777_MOESM8_ESM.xlsx-IDC_HotNet2_SNV_input-Unnamed_102
Genes (56): TTLL6 HECTD2 ZNF729 NT5E SPTBN1 ASB7 LRTM3 ADNP2 ERGIC1 GABRQ FRY ANKRD28 LRRTM1 KIF3C MAP2K1 STAC3 ZNF829 CREB3L3 MUC16 GID4 NRG3 SCN10A GPR142 ST3GAL2 JUP NCOA6 TTN BCLAF3 KRTAP4-8 BACE2 AFF2 PABPC3 ZNF572 KISS1 TLE6 ZNF831 MIS18BP1 NPTXR NEK9 MFRP SLC27A2 GRIA4 CADM4 SRPRA SLC6A8 EDA SLC16A12 TMEM87B ZNF648 CFP KANK2 FBLN1 LARP1B SULT2B1 FEM1A INTS9

Column: 12920_2020_777_MOESM8_ESM.xlsx-IDC_HotNet2_SNV_input-Unnamed_103
Genes (52): PIK3C2B WFIKKN2 MAB21L1 STARD13 DSE TOP2B TIMM8A CYP2C18 WNK3 ZNF283 DUSP26 DTX3 FAM193B ADSS1 PEX11G CAD FUT6 EPPK1 OPCML USP34 HACL2 TTN ADARB1 RECQL5 SMAD2 PI4KA PYGL COPE ZNF875 BAX TECPR2 CHST6 DRG2 WHRN TLR8 NAA15 NBR1 TNKS2 NFIC MXRA5 GAGE2D SLC20A1 PI4K2A ZNF609 TP53 NKTR NPL USP39 TRAF7 CRTAM CLSTN3 GABRQ

Column: 12920_2020_777_MOESM8_ESM.xlsx-IDC_HotNet2_SNV_input-Unnamed_104
Genes (49): SAMD1 TTN GNA14 IFT172 WDR17 RCBTB2 DTWD1 MTRF1 TGS1 DGKE MRPL38 TMCC2 FCGBP ACSBG2 HEXA DNAH2 C3AR1 CASKIN1 PDCD11 ZNF75D NOTCH3 ZNF875 FAM47C PPFIA2 HDAC5 TCF12 ANO2 USP39 NAIF1 CHAF1A ZNF197 OR2B3 ZNF233 CNOT10 ZNF70 DHX9 MUC16 CLASP1 XPO1 SUPT6H TRMT2A FLT3LG ZFP30 MAGEE1 GBF1 NTN1 DUOX1 RFX6 MMS19

Column: 12920_2020_777_MOESM8_ESM.xlsx-IDC_HotNet2_SNV_input-Unnamed_105
Genes (48): OR13C4 LLGL1 SLC5A12 A2M DALRD3 ALG13 SCML1 CYP4F11 FBXO30 CDH8 EVPL KIF21A RPL18 RAB11FIP4 ITPKC KLHL1 TTN CC2D1A GNAZ CEACAM18 PLB1 TMPPE DROSHA HMCN1 SRRM2 SCML4 MUC16 DOLK AAK1 NEDD4 ZNF711 PLEC GPR179 PFKM SLC17A7 FMR1 DNAJC3 LHX5 POLD1 HSF5 TANC2 MDC1 R3HDM1 ZSCAN32 FANCI SLC60A1 CFAP58 EPHX3

Column: 12920_2020_777_MOESM8_ESM.xlsx-IDC_HotNet2_SNV_input-Unnamed_106
Genes (51): ACTG1 ALK CYP26B1 NAV3 MROH1 CABP5 PAK1 SNRNP200 TERF2 SLX4 OR4N5 IKBKE TTN TBC1D17 HMCN1 LCT CNOT3 OR4X2 LRRK1 MTMR12 NLRP11 ACACA ACAN AQP4 UPF1 IPO5 SLC10A3 ALDH4A1 SLC13A2 KLRB1 ATRNL1 CASC3 SLC15A1 BRD4 PRM3 MPIG6B ZNF101 FRMD7 PAPPA CALHM6 BCAS3 HUWE1 STXBP5 USP4 RPL18A TMPPE KRT84 DMKN ZNF614 SMTN ACE2

Column: 12920_2020_777_MOESM8_ESM.xlsx-IDC_HotNet2_SNV_input-Unnamed_107
Genes (50): ARPP21 XDH NALCN HECTD4 TAS2R14 PTPRU COL5A2 MYH11 ZNF676 ASPM NDRG4 PEX3 PEG3 SIRT7 RNF123 FUBP3 HUWE1 CWC25 WBP1 ZNF208 GRIP1 IFNA13 DNAH17 UNC45B TRAP1 ITPR3 BPIFB4 CHD2 TNFRSF11A ZNF829 MRPL18 NFAT5 REEP6 NCAPH CPLANE1 ZNF43 CPXM1 ZNF841 OR5W2 PLXNA2 C11orf87 HNMT DOCK9 PREX1 ACOT1 CDK16 GATAD2A MAGEC1 EIF2S3 TACC2

Column: 12920_2020_777_MOESM8_ESM.xlsx-IDC_HotNet2_SNV_input-Unnamed_108
Genes (49): STAT1 TLE6 HEPACAM ACVR2A OR3A1 PDE3A ZNF506 MIS18BP1 GPATCH1 PYGB MROH2B SHANK2 TOPORS YJU2 ZIK1 MUC5B CD226 TIAM2 ZNF587 PDS5B GRB7 RALGAPB KIF1C CCNF PPP4R4 TCF4 PLXNA2 IRGC ADAMTS13 CCDC106 PNLDC1 ZBTB41 TOPAZ1 TFE3 MYH11 ZNF681 MGAT4A BIRC6 PPP2R5D PLEKHG2 RBM15B HUNK TRO SMG1 KLHL13 CLEC14A MRPL19 ASXL2 HSP90B1

Column: 12920_2020_777_MOESM8_ESM.xlsx-IDC_HotNet2_SNV_input-Unnamed_109
Genes (48): PSG11 ZNF677 PRKN ETS2 ZNF835 HEATR5B WNK4 PCDH19 TLN1 CLEC10A RALGAPB ELF1 EML2 SERPING1 RAD21L1 CNOT3 TP53 PTBP1 SFTPB ETV6 NBEAL2 FERRY3 HDAC8 ABCG1 RANBP3 DOK5 SAFB PHKB CACNA2D3 SMG1 GTF3C1 RBM25 DEGS2 MBD5 DHX29 DUSP10 NR5A2 HECTD4 YIPF4 PPP1R36 FBXL18 DNAH7 SHFL TSGA10 ENPP4 NAPA TRIM50 CSAD

Column: 12920_2020_777_MOESM8_ESM.xlsx-IDC_HotNet2_SNV_input-Unnamed_110
Genes (46): ACSM5 COA8 GGT1 ZNF841 BEAN1 CHRNA4 CES1 CLPP ERBIN CDC42BPB ELP5 PDYN KLK15 DCLRE1C ZNF552 PRB2 LIG1 CPD TSHR MAP4 TSPEAR STK31 ACSF2 LONRF2 PARP4 PLA2R1 CACNA1A NR5A2 FZD9 PHF3 RMDN2 FDX2 GPRASP2 MX2 SMYD1 ZNF418 TANC1 MARK2 CFAP20DC BICD1 TRAK2 BAZ2A SLC44A1 NLRP9 ELF1 DUSP10

Column: 12920_2020_777_MOESM8_ESM.xlsx-IDC_HotNet2_SNV_input-Unnamed_111
Genes (47): KRT5 SAMD10 WDR6 EYS TDRD9 STRADB IL36R PATL2 BCORL1 THNSL2 FGD4 ALKBH7 TP53 ROBO1 STON2 TGM6 MSL3 GZF1 RAB30 NUMA1 SERPINF2 COL18A1 ZNF587 RHOBTB3 CCDC141 CUBN CRHR2 DDX59 HPR DTX2 SIGLEC7 SLC26A11 PLCD3 SCN3A OR7A17 UGGT2 ZP2 C20orf173 TRAFD1 CACNA1A ZNF578 LRPPRC SUSD4 NLRP4 MCM3AP LDLR ATP8A2

Column: 12920_2020_777_MOESM8_ESM.xlsx-IDC_HotNet2_SNV_input-Unnamed_112
Genes (47): POU1F1 OXGR1 SUPT6H ADNP ZNF570 HSD17B4 DOP1B CLMN EPX DUOX1 ZFHX3 ANKFY1 GRM3 CCT8L2 NLRP2 PLEKHA4 COL12A1 SCN3A BSN TCEANC PKP2 OR1I1 CLIP1 CDK15 PSG1 IGFN1 MAGEA12 MYO9A GDAP1L1 CD93 MLXIPL ZNF587 CCDC93 CAPN2 HACD1 DNMT3B RARG MYO18B GCGR CEACAM18 KDM4E RB1 MFSD6 STARD7 DLG2 ABCC12 PRKCE

Column: 12920_2020_777_MOESM8_ESM.xlsx-IDC_HotNet2_SNV_input-Unnamed_113
Genes (46): ACBD5 CMKLR2 POLD1 NUDT21 RB1 DBNDD2 PCSK7 SP3 NALCN FXR2 TWSG1 NAV1 POR DEPDC5 SH3BGR TULP2 ATP8B1 LRP1 MDN1 IP6K1 SNRNP200 HCAR3 AP4M1 ZNF839 CNTNAP5 IMPG2 XPNPEP3 CECR2 SLC25A1 TMEM63A PRKCE MYH7B PML FBN1 ZNF532 IL17RA FSTL4 PLAUR TBCB EPS8L1 PPHLN1 BCAR1 RNF113A SIK1 FZD5 ANGPTL5

Column: 12920_2020_777_MOESM8_ESM.xlsx-IDC_HotNet2_SNV_input-Unnamed_114
Genes (45): ERCC5 MAGEB17 OBSL1 ARHGAP35 KMT2A ZNRF1 LMAN1L IWS1 SOS2 ADORA2A GRIA3 FAM53C CALHM5 GRIA4 PTPRH POLD1 WAC CCDC92 ADA2 NCOA3 EPAS1 SAMD4B RAX AVIL TP53 HHLA2 ARHGAP11A IL17RD MN1 LDLR PNPLA3 PCLO DNTTIP1 C16orf46 OBSCN UNC50 N4BP2 SHROOM2 KDM5B TFPT MYO9A TRPM2 TUBB6 TUBA1B PUS7

Column: 12920_2020_777_MOESM8_ESM.xlsx-IDC_HotNet2_SNV_input-Unnamed_115
Genes (45): ZFYVE26 SPATA24 POLR2A ATP1A3 WDR33 LTK NHSL1 TRIB3 EPHB4 CRELD2 ZNF541 GLB1L2 ZBTB16 SMTN MSH6 SENP8 SIX4 RNF17 OBSL1 SLC12A3 EIF5B ABCE1 VPS9D1 PGBD5 HBP1 SCML1 ETFB ALPK2 CFAP61 PREX1 CYB5R1 PABIR2 IL17RD VCX3B CALCOCO1 FRMPD2 NCOR1 TMPRSS7 ZC3H11D EP300 TBC1D17 FOXP3 ZNF846 SUSD2 TTN

Column: 12920_2020_777_MOESM8_ESM.xlsx-IDC_HotNet2_SNV_input-Unnamed_116
Genes (44): ERCC6 ALG12 FBN1 CELSR1 PPP1R21 SMTN MAGEB3 PPP1R13L B4GALT4 CNTNAP1 ZNF837 CSNK2A1 DIDO1 NUDT10 LATS1 CLSTN3 TTN SYCP2 OR5H1 ZNF808 SIPA1L1 OR7C1 PCDHGA2 LAMB1 FLNC NLRP4 OBSL1 APOBEC3B TEKT1 CS TARBP1 TP53 CHURC1 TBL1X TMEM144 SAFB2 SEMA7A EPN2 FAM168B CHIT1 EIF1AX PCK2 TCP11L2 RPL31

Column: 12920_2020_777_MOESM8_ESM.xlsx-IDC_HotNet2_SNV_input-Unnamed_117
Genes (45): ZNF786 TTN C20orf141 STOX1 TBC1D2B PLEKHH1 MLH3 ACER1 CHRNA4 C2CD5 PCDHGC3 RFFL CAV1 PITX1 PCSK2 FGF7 EPN3 EPHX3 R3HDM2 UBA1 COL4A4 POTEE ATP11C IL1RAPL1 CACNA1C ERG RTL6 RNF149 PCMT1 NR1I2 SANBR KIR3DL2 SDCBP2 SOX13 CEP95 OR2W3 PWWP3B SBF1 POLA1 ATXN2 TP53 DRP2 BCAT2 IMPG2 REC8

Column: 12920_2020_777_MOESM8_ESM.xlsx-IDC_HotNet2_SNV_input-Unnamed_118
Genes (44): TTN DENND1C ZNF282 KRT7 GKN2 YLPM1 HDAC6 PRPF6 WTAP SLITRK4 PAGE1 NPAS3 OR2T33 VPS16 ABCA6 TRIP4 NWD1 PLEKHA6 GCC2 CD4 TUBA3D HUWE1 CRTC3 VCL DEPDC4 PSMD1 ZC3H12B ZBED1 CEP97 CTCFL CHCHD3 PCDH12 ATP12A PCNT ARGFX GPRASP1 BTBD17 CDS2 WSB1 PDGFRB SPTLC2 RALGAPA2 CACNA1G PNKP

Column: 12920_2020_777_MOESM8_ESM.xlsx-IDC_HotNet2_SNV_input-Unnamed_119
Genes (42): EXOC4 RARS1 NEO1 KLK15 SNW1 MYH15 GRIN2C NPHP1 TRAPPC12 IGF2R NFASC GPRC5A TMBIM4 MBD3L3 WDR54 LRCH2 HELZ2 METTL23 USE1 SPO11 AKAP4 RTL8A HDAC6 PPRC1 SRP54 TTPAL MYT1 ZRANB3 PLXNA1 TMEM94 CERS3 ALAS2 GALNTL5 RTEL1 NUCLEOLIN WNT3 ALDH1L2 DMC1 BRCA2 TTN DST DLST

Column: 12920_2020_777_MOESM8_ESM.xlsx-IDC_HotNet2_SNV_input-Unnamed_120
Genes (43): TRIP11 AKAP1 GALNT11 PCNT PKNOX1 NHSL2 PAOX LRCH2 ARID3B PCDH19 POLR1A CACNA1H SDK1 RAB43 NIBAN3 ELF1 CNTN2 SACK1F BUB1 SLC25A10 GINM1 LILRA6 KCNF1 PKDREJ ITPR2 STXBP2 RGS14 GRIP1 TTN KIF4A SLC4A2 RNF128 JAK3 DLST FRMD7 ZNF75D ZACN KIF5C HELZ2 DAAM1 CD200R1L SART3 GIGYF2

Column: 12920_2020_777_MOESM8_ESM.xlsx-IDC_HotNet2_SNV_input-Unnamed_121
Genes (43): GOLGB1 SASH3 STK31 IL2RA IPO5 MFSD11 RUFY1 TRIB2 ALPK3 PCDH19 KL P4HB DGKD UBE3C CNGA2 GRIK1 DGCR8 PALS1 ATG2B ZNF43 RPLP2 NAP1L2 CXCR4 PTCD3 CDIP1 MTMR1 ITGB6 REP15 DNAH17 PHKA2 AOX1 AKAP17A ABCF2 NSFL1C ZNF30 DZIP1L MYEF2 XPNPEP2 CXorf65 IKBKE ZNF28 CFAP251 LIF

Column: 12920_2020_777_MOESM8_ESM.xlsx-IDC_HotNet2_SNV_input-Unnamed_122
Genes (41): ZNF565 RBP1 LILRB5 RBM25 UNC45A PIK3IP1 LZTR1 THNSL2 MAGEB10 RPH3A EXOC2 CSMD1 VPS37B HIRIP3 TSSC4 MECP2 KDM6A ZNF592 NIPA1 CD86 EPC2 IL10RB BCORL1 GPRASP2 MTCL1 C7orf25 IKBKE ICA1L RBM44 APOB PBK GPR108 CCDC91 PSENEN PCID2 COX4I2 ITGB6 TENM1 ARHGAP5 ANKRD12 PLXNA3

Column: 12920_2020_777_MOESM8_ESM.xlsx-IDC_HotNet2_SNV_input-Unnamed_123
Genes (38): RIF1 PER2 LRFN1 DNMT3A GAB3 ZNF180 MYH7 MAGEB1 VRK1 MALT1 NTRK3 EIF4B CR2 KALRN MUC16 ZNF629 FOXA1 PI4KA MRTFB ITPRIPL1 GRB14 DHX36 VCPIP1 OR51A7 ZSCAN5C RP1L1 PHF8 TMEM132C HERC2 ACTRT1 MICU2 C7orf25 CLTRN FRMD7 ADSL PTH2R LOXHD1 SLC39A12

Column: 12920_2020_777_MOESM8_ESM.xlsx-IDC_HotNet2_SNV_input-Unnamed_124
Genes (36): SYNE3 INPP4A TCF3 PDHA1 INPP5J DNMT3A WDR49 EP400 ZNF460 TPD52 THSD7A CPNE7 CACNA1H TNS1 PURB ZC3H13 SNED1 DYNC1H1 VSIG4 NEB SMC1B TTC38 CAMK1G LRP2 TBC1D25 OR7D2 MARF1 SRGAP1 FAN1 ADCY4 KLK13 SAGE1 KALRN SIGLEC9 XPO7 WAC

Column: 12920_2020_777_MOESM8_ESM.xlsx-IDC_HotNet2_SNV_input-Unnamed_125
Genes (36): LRRIQ4 HSP90AA1 CPQ CCNDBP1 LRP2 APOL4 VCX3B ANKLE2 TTLL3 ZNF236 POFUT3 NEB MGAT4A GPBAR1 WASHC4 JAG1 DOCK11 CCDC7 TBC1D8B UTP25 UBA1 ABCA13 KIF3C FPR2 SRRM2 COL6A6 CPB2 IL21R EVI5L STK31 ZNF560 RIPK3 EIF2AK4 DLG4 CELSR1 CST7

Column: 12920_2020_777_MOESM8_ESM.xlsx-IDC_HotNet2_SNV_input-Unnamed_126
Genes (36): TRPC1 LRRIQ4 ZDHHC9 PSPC1 CORO1C ZNF75D PACC1 DENND4A WAS MYH9 SLC20A2 ABHD1 TG ERO1A CYBRD1 TSGA10 GSDME ATP2C2 GSS RBM12 CDC42BPB SLC11A1 ZFPM2 TRO GSPT1 TP53 SMARCA4 NINL RBP3 CCPG1 MUC16 NLGN4X NDUFA7 SLC6A11 NR4A2 GUSB

Column: 12920_2020_777_MOESM8_ESM.xlsx-IDC_HotNet2_SNV_input-Unnamed_127
Genes (36): MYBL1 XPC ZNF799 GOLIM4 DNAH2 CLIP2 CACNA1F ZNF594 CPPED1 SLC9A2 EOLA1 AKAP4 RIMS4 BICC1 ACAN LRRC31 DNAAF4 NDE1 ANGPT1 B3GLCT PREB PSMC6 SLC25A12 LURAP1L SLC12A5 USP37 TOX2 TAF1A P2RX2 CYP4F2 FLNA CBX3 ACP5 ZC3H7B TANC1 BRS3

Column: 12920_2020_777_MOESM8_ESM.xlsx-IDC_HotNet2_SNV_input-Unnamed_128
Genes (33): HNRNPA3 OGFR GOLIM4 RANBP2 SMIM7 ZNF598 HS3ST2 NHSL2 LY75 RPL22L1 TP53 ATAD2 TTLL4 ZNF334 DENND4A CHD3 RTL9 NHS KTN1 ZNF625 PALD1 MAGI2 CYP4F11 PREX1 ZC3H13 ARHGAP17 TTC21A MIA3 PARP4 GOLGA6L2 KCNB2 CAD HOXA13

Column: 12920_2020_777_MOESM8_ESM.xlsx-IDC_HotNet2_SNV_input-Unnamed_129
Genes (33): DHPS ANAPC1 HDAC6 DEGS1 MTM1 ECT2 ULK4 NRK PABPC3 CACNA2D1 LTN1 MYOCD COPS3 PDE1A FAM209A SCAPER ACP5 RBBP6 MYOF PTPRN PTK2 DCAF4L2 UBR3 NACAD ZNF101 ATP11B ZNF253 SIX4 SLC2A10 RPGRIP1L SLC30A3 ATP7B CDH16

Column: 12920_2020_777_MOESM8_ESM.xlsx-IDC_HotNet2_SNV_input-Unnamed_130
Genes (32): PHF12 BRWD1 GPR20 THAP11 SLC20A1 TAB3 STAU1 HPS6 INTS8 MYOCD ZNF708 INO80D B3GNT5 MYO18B NVL CSNK1A1L TYW1B ZNF445 ARHGAP4 ZC3H7A PIK3CA LRRD1 ZNF626 HDAC6 EDC4 CAB39 TPRX1 ADGRG5 GCKR ATG4A DNAJC3 OLA1

Column: 12920_2020_777_MOESM8_ESM.xlsx-IDC_HotNet2_SNV_input-Unnamed_131
Genes (31): GRB7 ZNF528 DYNC1LI2 ZNF527 SPAG5 RCBTB2 PIK3CA DOCK4 LNPK PRAME TAF5 HJURP PLXNA3 TMEM74 SLC9A8 HRC CRAT PLXNB1 CKAP2L POM121 DNAH14 NFATC3 VIT ESRP2 MRTFB B3GNT5 PACSIN2 MAMLD1 ZDBF2 RPGRIP1 CYP11B2

Column: 12920_2020_777_MOESM8_ESM.xlsx-IDC_HotNet2_SNV_input-Unnamed_132
Genes (29): SSTR4 VIL1 NDUFAF7 PPP2R3C SPP2 ATRIP CCN4 TTN C3orf70 AKR1C4 NFATC3 CKAP2L ACOX1 TMC4 HNRNPL GPAA1 SLC7A5 TRA2B NUP214 CELSR1 CDC42BPA MAPT STN1 CLN5 NOMO1 TP53 PHKA1 PARD6B FZD9

Column: 12920_2020_777_MOESM8_ESM.xlsx-IDC_HotNet2_SNV_input-Unnamed_133
Genes (28): SAMD9 LSR MAPK8IP2 CMTR2 CDC42BPA ASB18 SLC44A1 HYDIN DPP10 EIF4A2 HOXB9 BRD10 TP53 COL4A4 RAB22A LGALS14 ATRNL1 HDX SNAPC1 POMT2 NPRL2 NLRP8 TASOR2 TTN SLFN13 MYCBP2 PRKCE KRTAP10-4

Column: 12920_2020_777_MOESM8_ESM.xlsx-IDC_HotNet2_SNV_input-Unnamed_134
Genes (28): TMEM207 GPR148 MKI67 ZFHX3 HSPA14 MRPL55 IFNA16 KIAA0753 SERPINA1 PER2 METTL21C FASN USP25 OPA3 ZNF462 MSL3 HMGXB4 TIMM8A APLP1 TRIP12 PLEKHH3 NBEAL1 TRRAP ATP13A5 ZNF587 CACNA2D2 NCOR1 FSHR

Column: 12920_2020_777_MOESM8_ESM.xlsx-IDC_HotNet2_SNV_input-Unnamed_135
Genes (28): NUCLEOLIN ZNF396 NCKAP5 ARPC1B HERC2 SMC1B TASP1 ADAM23 ZNF473 BRCA1 OR4K14 TRPM1 GPR75 MKRN2 SLC9A6 SYNRG NPR2 TRPM5 TTC3 ABHD14A-ACY1 CCDC22 WWOX FBXO39 OPA1 NRP1 TMEM245 OBSCN ACTN4

Column: 12920_2020_777_MOESM8_ESM.xlsx-IDC_HotNet2_SNV_input-Unnamed_136
Genes (28): ARHGEF1 ABCA7 SPECC1L NIN NFE2L1 SYNRG EML6 TP53 MAGEA12 HPX SHANK1 EZHIP CAMTA2 RAB4A TSPYL2 NISCH LHX2 ATP13A3 PIKFYVE R3HDM1 PROCR ZAN PRUNE2 LETM1 TRPM8 NUP210 CILP HERC1

Column: 12920_2020_777_MOESM8_ESM.xlsx-IDC_HotNet2_SNV_input-Unnamed_137
Genes (28): OR4F6 GIPR COQ6 EPC2 KIF4A GARNL3 TUT7 ABCA8 ACOX3 SCLY ERBB4 SPATA2 CUX1 CCRL2 HKDC1 DYSF ADSL ALDH1A3 APC2 TAF5L RABEP1 NLRP7 CCDC42 DLG1 DENND2B ITIH3 STAT3 HMGB3

Column: 12920_2020_777_MOESM8_ESM.xlsx-IDC_HotNet2_SNV_input-Unnamed_138
Genes (28): ZSWIM8 DNAH9 CANT1 MPG TRABD TAF5L ZNF211 PER2 HIF3A AKR1B15 PHF2 TMEM169 SERGEF OR52E4 PER1 EPC2 LIMD2 APBA3 PWWP3B MAGEA3 CC2D2A SRRM2 MYO5A ZNF518B LTF PRKCD BRWD1 DYSF

Column: 12920_2020_777_MOESM8_ESM.xlsx-IDC_HotNet2_SNV_input-Unnamed_139
Genes (27): NR4A2 ZNF587 SIN3B RAB11FIP4 CNTN6 CFAP47 CAMK2G BCAP31 POLG2 EXOC6B SRRM2 FAM184B TENM1 NUP205 LGI2 ADGRF5 ICE2 TPSD1 COG2 ZNF589 GPM6B FKBP15 BCL2L12 CACNA1D PPAN-P2RY11 OR2D3 PLCD4

Column: 12920_2020_777_MOESM8_ESM.xlsx-IDC_HotNet2_SNV_input-Unnamed_140
Genes (26): RAB11FIP4 ZNF81 DCAF12L2 CRELD1 RFC1 SYN1 MAN2B1 IHO1 MCM3 OR2F1 RIN2 TRIM67 HK2 MAP2K5 APPL1 CREBBP TRIM32 GIT1 ZNF235 SRRM2 STK36 RNF213 PAICS ZNF143 CPXM1 OPN4

Column: 12920_2020_777_MOESM8_ESM.xlsx-IDC_HotNet2_SNV_input-Unnamed_141
Genes (27): CFP ZNF263 TCF7L1 EMC3 PLAGL2 SLC27A4 GABRA2 TIMM17B SIPA1L2 OR2F1 GALNT18 NIBAN3 FASN TMPRSS11E RARA GOT1 TOP2A L1CAM SEL1L2 TBR1 MAGI1 MCM3 CHD2 FARSB IP6K1 TXNDC11 ZNF180

Column: 12920_2020_777_MOESM8_ESM.xlsx-IDC_HotNet2_SNV_input-Unnamed_142
Genes (26): ARMCX1 CRAT MST1R IFIH1 NGEF SON MRTFB KRTAP6-1 TEC TATDN2 MBTD1 TPK1 ZNF101 HTR1B WDR13 ELMOD3 PRR27 ZNF654 GOT1 SIPA1L2 NLRC3 KASH5 TRIM37 GRIN2A MICAL2 FASN

Column: 12920_2020_777_MOESM8_ESM.xlsx-IDC_HotNet2_SNV_input-Unnamed_143
Genes (25): ZNF432 APLP1 UMODL1 GIMAP2 COBLL1 MED13 CAPG TARBP1 ADA2 MMS22L CXCL6 ALDOA CCNB3 LPIN2 TBC1D10B NGEF OR5H6 ATG7 MYH11 GPSM1 OR4C16 ENTPD7 FRYL CACNA2D2 MKS1

Column: 12920_2020_777_MOESM8_ESM.xlsx-IDC_HotNet2_SNV_input-Unnamed_144
Genes (24): IDH3B USP40 ZNF790 BRD7 AGAP3 POLR1A PRR14 SCN3A NOMO2 KCNH8 UMODL1 UBA6 DLGAP1 ZFP92 TBCE NIT2 PTPRK SMG8 BAP1 DPP7 CTNND1 COL4A6 SLC10A6 ZC3H7B

Column: 12920_2020_777_MOESM8_ESM.xlsx-IDC_HotNet2_SNV_input-Unnamed_145
Genes (25): BRIP1 ITIH1 TEX2 CENPE LAMA1 LYST UGT2A1 SCN7A ZNF345 SCN5A DIP2A VEGFD PLS3 SPN PIK3C2A LZTS2 GSE1 EPB41L2 AGAP1 CD96 SGK2 CTNND1 RNF103 TOX3 TOX

Column: 12920_2020_777_MOESM8_ESM.xlsx-IDC_HotNet2_SNV_input-Unnamed_146
Genes (25): RALYL SNRNP200 SGSM1 SAAL1 TP53 MAGEA11 STK4 SCN11A ANK2 FAM53B PLEKHG1 BPTF CABYR PHKA2 SLC4A4 ASB1 XIRP2 AKT2 CFAP119 FLNB CKLF LYST GOLGB1 TLK2 PAK1

Column: 12920_2020_777_MOESM8_ESM.xlsx-IDC_HotNet2_SNV_input-Unnamed_147
Genes (25): SYNE1 ATP9B DNAH2 CDK16 CNBD1 SNRNP200 FARP2 SLC12A5 PARP15 TSPAN10 MRGPRX1 AFM KLK8 XIRP2 CFAP46 TENM4 ABCA8 MAGI1 LYST CDH1 PRR14L NDST3 DOK4 PLXNA3 VIPR1

Column: 12920_2020_777_MOESM8_ESM.xlsx-IDC_HotNet2_SNV_input-Unnamed_148
Genes (24): USP11 DEAF1 SH3BP1 ATP9A NID1 ZNF750 TRPV2 SIGLEC6 PIK3CB DCAF4L2 SYNE1 NAT10 CNNM4 NKTR GPR83 ABCA5 XIRP2 ZNF19 SEC24D HELQ TRNT1 TBC1D23 RPS15 FCSK

Column: 12920_2020_777_MOESM8_ESM.xlsx-IDC_HotNet2_SNV_input-Unnamed_149
Genes (24): ZNF701 OR52K2 MMP16 ZFHX3 CBLB SYNE1 TERF2IP FAHD2B SLFN14 XIRP2 AFF1 SSX4 SYNJ1 KIF15 ANKRD30B MTMR14 LRP4 ABCA5 HEATR1 ABCE1 PIK3CA EXPH5 BAIAP2L2 ZNF433

Column: 12920_2020_777_MOESM8_ESM.xlsx-IDC_HotNet2_SNV_input-Unnamed_150
Genes (24): KCNJ2 PRR5-ARHGAP8 CHST5 PKHD1L1 SSX4B DCHS1 MYO15A HEATR1 ATP11B SCRN3 ZNF419 BCO2 FNDC1 MYH15 EMC3 APOL6 POU4F2 KLC3 CELSR3 SPINDOC KRT222 RFX8 CCDC102B PKD2

Column: 12920_2020_777_MOESM8_ESM.xlsx-IDC_HotNet2_SNV_input-Unnamed_151
Genes (24): C3orf62 ZNF469 TRMU HERC6 BSX SPDYC TP63 DNM2 CHRM3 GPR155 FANCD2 SNF8 CCNB3 SCAF1 MTBP MAD1L1 NLE1 EDNRA SELENOO PTPRT RALB DENND5A SLC9C1 ANKRD30B

Column: 12920_2020_777_MOESM8_ESM.xlsx-IDC_HotNet2_SNV_input-Unnamed_152
Genes (23): GRIA2 RPL32 KRTAP3-2 ZNF587 FKBP7 TMEM41B ATP8B3 SLC35G6 PDHA1 UBA7 GNA12 NDUFA9 RUBCN GLI2 RAD9A MOSPD2 SDCCAG8 DTX3L CARD14 MMRN1 DPM1 KCNQ3 RGL3

Column: 12920_2020_777_MOESM8_ESM.xlsx-IDC_HotNet2_SNV_input-Unnamed_153
Genes (23): NRIP1 RBSN HNRNPU CHD4 TTN CNN1 PTCHD1 CACNA2D2 FAT3 HTT CD93 NDUFV2 CENPE AMPD3 KCNAB3 CYP11B1 PARP14 SAP130 ZNF554 ZNF12 AHRR GPATCH8 DCAF8L1

Column: 12920_2020_777_MOESM8_ESM.xlsx-IDC_HotNet2_SNV_input-Unnamed_154
Genes (23): ENPEP ASXL1 KIF26B LRG1 TTN ATN1 VCP KAT7 CEP192 AKAP8L EAF1 SETD4 TMEM47 CLPTM1L SP4 MCM2 ALAS1 MMP20 AMPD3 NEB MYH3 FBXL5 GNL3L
